Gene lists read by software from the paper's tables and supplementary files (Rummagene). Names were converted to human gene symbols, whatever the organism studied; row order is not kept.

Genes (6): ATM ERBB2 IDH2 KIT NRAS PIK3CA
Column: CAM4-10-1264-s003.docx-2-Table_S3_Actionable_gene_alterations_detected_by_the_knowledge_database_1; CAM4-10-1264-s004.docx-2-Table_S3_Actionable_gene_alterations_detected_by_the_knowledge_database_1
Caption: p = 0.938, even though duodenal biopsy samples tended to have more mutations (Table **S2**)  Table S1‐3  Click here for additional data file

Paper: PMC7926030
